Paper: PMC6830127
Gene lists read by software from the paper's tables and supplementary files (Rummagene). Names were converted to human gene symbols, whatever the organism studied; row order is not kept.

Column: DataSheet_1.docx-1-Antibody
Caption: work of Needham et al., 2011. The structure of the compound is shown in **Supplementary Figure 1A**  Click here for additional data file
Genes (5): CD86, CD80, PDCD1LG2, TFRC, CLEC10A
